Paper: PMC12224929 (part 1 of 2)
Source: Rummagene, which extracts columns of genes from supplementary tables. Genes are given as human symbols even where the study used another organism, and not in the table's order.

Column: ADVS-12-2416784-s007.xlsx-Whole_biopsy-Unnamed_7
Genes (54): RAB6A COL5A1 NCOR2 MDN1 ARHGEF4 EPB41L2 TBC1D14 IRAK3 FTO ECPAS ZNF236 ASXL1 CDC42 SHROOM3 USP10 BNC2 NEIL3 RUNX1 SETBP1 FCSK TMEM181 ASH1L UNC13C FMN1 MYH9 ADGRL3 FGFR1 RAB11FIP1 PARD3B SMARCC1 ITGA7 BMPR2 ADAMTS6 VCAN FBXL5 RILPL1 CNTROB CACTIN CEP192 SNX13 PPP1R13L TNS4 STAC2 USP25 HOMER1 VRK2 CCDC9 CLIP2 TACC2 HAS2 CCNB1 SLC4A7 GLIS3 ITFG2

Column: ADVS-12-2416784-s007.xlsx-Fibroblasts-Unnamed_7
Genes (23): TNFRSF21 SRSF4 PAFAH1B2 COL1A1 GUCY1A2 GLIS3 SAFB2 PSEN1 DOP1B FAT1 BMPR2 SLC7A6 RAB11FIP1 ASH1L COL5A2 PHYKPL ZNF91 FAM120A XPO1 ADGRE3 CCDC102B PRKD3 GLI3

Column: ADVS-12-2416784-s007.xlsx-Epidermal_cells-Unnamed_7
Genes (47): SCLT1 VAPB ATG7 SLC11A2 ERC1 ANKFY1 QSER1 FCHO2 VPS13D CCNY FARS2 SCMH1 NUP98 RNF38 KRT1 SLC15A4 RNF13 CELSR1 KRT5 PLEKHM2 CNTROB PHYKPL PSEN1 ZNF532 IL34 PUM2 RAPGEF5 PAX3 RHBDD1 CCZ1B RAB6A BANP ARID1B ASH1L CIDEB FAM120A RBM39 DOCK1 KLF5 CLIP1 MYO10 HIPK3 RARS1 AFF1 ARAP2 N4BP2L2 TRIP12

Column: ADVS-12-2416784-s006.xlsx-DEG_circGLIS3_KD-Unnamed_6
Genes (2248): ARHGAP26 GJB2 CD101 AURKA NTF3 COLQ BBOF1 CYP27A1 CSF2 OR13C9 FDPS PPWD1 AP3D1 RGL4 OGA RGMB SLC10A1 AAR2 RAB7B TNP1 DNAAF10 FBXL5 GPATCH3 KIF15 DARS2 PSMC3IP C5orf22 MYO1D TRAPPC4 PRDM1 OLFM1 VTA1 VKORC1 EFNA4 TUSC1 ETAA1 OR52K2 MEIS2 KRTAP2-3 MCTP1 DNAJC11 ZMIZ1 XAGE2 ABCC9 GSN WDTC1 CNNM3 FBXO46 ATMIN PNCK ZNF136 PBX2 MRPS7 CMPK1 NAA30 C16orf86 SNAI1 NUPR1 FANK1 LILRA6 RPL3L MAT2A HIVEP2 AMIGO2 ZNF215 ZNF28 CALCOCO2 NUCLEOLIN RERE TMEM185B ZNF827 CD24 FAM20B SATB2 P2RX7 PSAT1 SLC25A27 SEMA3D CENPV DDHD1 KLHL23 MAPK3 LIPG SNED1 SASH1 PEMT PIGU DYNC1LI2 WNT8B AGL ARRDC4 TLR6 ATG13 CLDN22 BPHL COCH BANF2 AARS1 ATG4A CDK7 CCR8 GPM6B FAM111A ACTA1 POM121 MTMR6 ANKRD13A CPSF4 CST3 IP6K2 ANKRD52 MANSC1 CDC7 FAM111B PIGR BEAN1 OR10S1 SVOP CLUL1 POM121C ZBTB47 ZNF491 ARID4A MRPS10 CCNI2 HDAC9 ADAD1 MAB21L1 SLC25A44 STX19 NOX4 HSD17B7 NEXN UHMK1 PHF19 OR4C13 CDIN1 TBPL1 FECH PIP5K1C FAM114A1 TSPAN4 MLXIP OR2J2 RUMY3 TAF12 HEY1 PDE1C RTN4IP1 ERLIN1 GORAB GMEB1 POLR3F PRDM8 PDE8A NIBAN1 RFTN1 CLTA SFPQ MMP27 RPS6KA2 ZNF81 RAB30 ZNF503 CCDC90B DYNC1H1 DRC4 IGFBP4 GNB4 PLXNB1 TIMM13 TPX2 COPS7B PRKAG2 TBCK USP53 ATF4 USP21 STS EIF3J IARS1 FAM20C GRWD1 NFIA PKLR UBE2T SPON1 KCTD13 SELENON MTF2 PODXL UMAD1 MAK16 ADIPOR1 LRIG3 GAK FUNDC1 GYS1 MREG PML RAB2B FZD6 ARHGEF1 ABHD14A MED8 HGSNAT ZNF627 SCN1A PITPNB EYA3 RNF41 DYNLT3 STAM JAM3 PCBP3 S100A7 COPS5 ENPP4 BOLL ARHGEF39 ADAM29 COG1 RUMY1 SSTR1 RAB39B TMEM120A MED11 ADM CLYBL LCORL BSDC1 KRTAP4-2 PPP1R10 BAD PRRC1 GHR PSTPIP2 RSL24D1 LIN28A POLR2A CCNE2 CDK2 HOXB7 BARHL1 SYCN OR5T2 FCRLB PHACTR1 MARK2 OR1L1 PLCD1 FRS2 AZIN1 NCBP3 KCNJ15 CNOT9 TRAF3IP2 MYOG RPS4X L3MBTL4 ANXA3 EVC2 TMEM127 SETSIP FBXO22 CPM PRICKLE3 GP2 SNRNP70 STAT6 GBA3 RPS6KA1 DGKD MAN2A2 MLH1 SLC7A14 NEK7 NNMT HAPLN4 ZNF256 PPP1R12A DMRT3 MAPRE3 IFT20 LRRTM3 RAB31 RUMY2 SDCBP HAX1 IFNA1 GRAMD2B KCNIP2 UTP25 ZBBX VPS13D ACTB IRX3 BPNT1 NDUFAF2 ATAD2 KIF18B TMEM167B ENTPD1 ABCA13 CRYBB1 PLXNC1 NUDCD3 CRTC3 MNT JARID2 PLEKHA3 MAP3K9 BLOC1S6 NADSYN1 TENM3 UBE3D ADAMTS6 MID1 LYN ENO4 NFIC ANXA2R PTEN MAPRE2 OR5P3 STK32C COL5A1 UBE3B NUP43 DFFA PHF12 TAF5L ZBTB25 SLAMF8 SLC9A8 TSHZ2 DENND2A SLC7A13 KNSTRN TP53 KRTAP19-3 OR5K2 CEP76 RETNLB SLC44A3 CTHRC1 FAM13A SPATA31D4 NSDHL RHOB GNA11 OR5M10 MEA1 AKAP9 MRAP2 BLOC1S2 IGF2 UBN1 TRIM73 SPATA31A1 PABPN1 CERS4 PDE3B CEBPG CNGB3 ASNS SDK2 DAB2 PDPK1 ARMC2 SLC6A8 VANGL1 ARHGEF7 DCTN3 FAM110C CHMP2A REEP4 LTBP4 SGPL1 NLN TSHB NKIRAS2 LMNB1 KLHL8 FAM89B SNX4 ZNF367 ALG14 NTN4 HNRNPF VEGFD DGKE TNXB NALF1 CACNB2 SIDT1 TP53INP1 MAN2C1 BAX SH3TC2 GNG13 ASMT DICER1 ZNF227 OR5B21 SIRT3 PTGR2 FAM8A1 WDR6 FIGN NMNAT3 CXCL12 SLC7A5 MICOS13 UNC13D MANF CCT8L2 FOXJ3 CCDC175 BOLA1 CHKA UBQLN1 EGF STMP1 CCIN FBXO15 ELFN2 CCDC91 SMCR8 MGAT2 RHOD DMAP1 MINDY2 UST FLAD1 ASTE1 MEIS3 IL20RB MFAP4 MARCO ENTPD7 KLHDC8B CACNA1A PKIG CALR3 CRLF1 TMX1 F8 TRAPPC1 LRRC8A AVPR1A NAV1 EDEM2 CCR4 RNF24 PREX2 ZAP70 TM4SF1 KCNJ5 FZD7 NDRG1 LGR4 CSTA HDLBP PPP2R5A SEC16A PYCR1 SERTAD4 GRK4 PCNX2 PDSS1 GNA12 POLD3 PTGFR ETFBKMT TRIM6 UBXN2A DNAL4 RASA3 OR1E1 MOSPD2 TMPO VPS39 GPX7 MASTL RPA2 RPGR RRBP1 SOX21 FGF8 FAM222B NR1D1 ARHGAP24 PPIF SCD ZER1 PEAR1 ZNF562 DCTN1 ARSI PARP6 FRMD4A TMEM87B TRPV3 XAGE3 TPRN DISP3 TBC1D2 PCBD2 LSM14B SUCO KIAA0753 SELPLG CENPL MEF2C PHF23 SELENOI TNRC6B TAF10 BRAP PLXND1 MYG1 PIP5K1A KRTAP9-7 RTF2 OSGEPL1 TOP1 TRMU BBIP1 GCAT MRPL37 ECSIT COL14A1 MLLT3 CCNL1 BNC1 MGAM PIK3R1 HMGA1 NDUFA13 ACSF3 GFPT1 SAG MLLT6 ANKK1 SNAPC4 PRR18 PEBP1 AKR1B15 TMEM39B CTAGE15 NUBPL ATP6V1G3 GNAZ MTHFD1L CCDC97 SFRP2 METTL23 CDS1 HAUS8 CKAP2 TPD52L1 CGAS HMGCS1 SLC12A4 PLXDC2 VDR CIDEB DLG4 H4C16 MVB12B SS18L2 SULF2 DNAJA1 BCO1 FASTKD1 DCAF7 TMCO2 DUSP3 FAM133B SLC38A5 APBB2 SHOC1 BZW1 FERD3L CACNA1C COL8A1 MSS51 AVIL RNF139 RAB36 BTAF1 SLC35A5 SLC2A6 AJUBA GPR87 ARPC5L METTL18 ERRFI1 QTMAN BTBD8 ZNF143 SIX6 PNKP SLC9A1 SLC9A9 TAFA1 AXIN2 NUDT6 SIAH1 SNX1 RMDN1 C1orf122 DMGDH ZNF469 PLCE1 RHNO1 ARHGAP44 PLEKHA2 DEFB109B ZIM3 SLC25A31 TFPI2 GRIA4 OMG GRIK2 ACKR3 FUCA1 LRRC32 RHEX SLC25A43 GMPR2 CAPZB ACOX1 AGTPBP1 PTRH2 ERMAP LRRC1 MSRB1 TM7SF2 RECQL4 TCF4 SLC31A1 PRKAA2 CCNT2 SOD2 LMOD1 BNIP1 KLHL15 GABRP QRFP SZRD1 GLP1R ADCY3 TSEN2 SUDS3 CDC6 ANKUB1 LYNX1 ZNF521 CNOT8 DALRD3 SORBS3 FBXO25 LGALS9B PRAMEF8 SIGLEC11 TTLL4 FLOT2 NARF TMEM50A QPCT ACSL4 CC2D1A TMOD2 LDLRAP1 SYNE1 SERPINE1 PCK2 KCNMA1 ARMH3 COL4A2 SLC17A4 C6orf118 S100A6 GRHL1 PRSS41 ZBED2 TRIM14 TAB3 LARGE2 MYADM SNUPN TRAF6 TNFAIP6 OR3A3 ACTR1A C11orf24 ARL2 RAF1 BBS1 RASGEF1B ENPP2 TNFRSF10D PCDH18 SORCS2 THSD4 ZNF804A CLIC4 DEPDC4 DCPH1 MYL10 AQP12B TRAPPC12 RDM1 PGPEP1L ANKRD30A KISS1R NAIP NCAM1 RFTN2 TRDN LRIG1 IFNA5 CCDC82 CPNE7 CSNK1G2 RAD23B SLC27A6 ABHD5 CILK1 THSD1 MN1 NCOA3 NKAP TRIB2 NLGN1 NECTIN4 LRRC57 MAP2K5 CDK4 SPAG16 STC2 TMEM209 DPT ABI2 NBL1 CCND3 CDK5R2 SLC22A10 FAM170A LACC1 SPG21 SRPRB MRPS12 HS3ST3A1 DTL MFSD6 GNPTAB LY6G6C RASA2 SMPD3 RNFT1 PTPN13 COG6 CHN1 TMEM201 FAM177B PPP3CB HELQ STK24 EVI5L ATP6V0A4 EME1 DHRS7B CENPO DKK1 CFL2 ARHGEF18 KIFC3 MED12L RXRB TSPAN8 JOSD1 VN1R5 MAP3K6 KRT8 IMPDH1 WIPI1 RASSF3 PGRMC1 NEU1 PHEX TULP1 ZDHHC20 ARMCX1 STK35 BTN2A1 RARS2 RACGAP1 PLIN2 TMEM259 ABHD11 FKBP4 SPIN4 NDUFA10 GMNN NECAP1 CDH11 EFCAB10 TMEM192 PIGC DAZL NRG1 CDC34 ICA1L INHBA CSF1 CARS2 DRC9 LPXN EPG5 SDR16C5 CD58 SLCO1B3 CERS6 KIF2C NPRL3 HOXC8 TOPBP1 SIGLEC1 LCN2 GRIA3 FARP1 SLC25A45 BRIX1 GRAMD1C MELK RAB21 TMEM154 E2F3 ZBTB24 TBC1D2B EFCAB8 HDGF MED28 SLC44A2 RNF213 KRT34 BET1 TIMM50 TGFBI GPN3 RNF187 DNAAF11 CERS2 CMTM3 TRAF7 MIOS SLC16A1 MKNK2 POLA2 ITGB5 CTPS1 FBLN1 STKLD1 TNFRSF21 ST6GALNAC6 EDA2R TMEM252 BCAR1 HERPUD1 TNS2 ZNF34 NSMCE4A APPBP2 CCNQ SMC3 RAB28 INPPL1 ACVR2A TMEM132A DHX40 HEXIM2 OR1S1 CMC1 CDNF ALCAM RPUSD1 PHACTR2 ZMAT3 SNAI3 UTP3 PIAS4 RAB10 TGFBRAP1 USP28 TAGLN EEFSEC OR1N2 GCNT1 TTBK2 EXOSC10 RDX ACSM3 H4C6 CREG1 FZD3 CST9 ZMYM3 H1-2 SLC46A3 FRAT2 PLPPR4 PRXL2B FBXO30 ANXA4 ACIN1 PHACTR4 MOSPD1 KRTAP11-1 GTSF1L TES VLDLR NUAK1 RASL11A ZDHHC6 PTAR1 LHFPL5 MAGEA6 TIGD3 GM2A KLF4 FNDC3A SULT6B1 PEX2 KIAA0586 RTN2 PPP1R14B GALT FAF2 CITED1 COG5 PIGA PAG1 B4GALT4 GRIK1 EXOSC3 BID FADS2 GRIN2A CALCOCO1 SPATS1 ARCN1 RAB40A RCAN2 PHF6 CALM3 S100A2 SPTLC3 GBP5 MCU ZBED8 MMRN1 ERI2 ZFP64 SCRIB TPRA1 MCRIP2 FHIP2A RGCC CELF6 PPFIBP2 RFX3 TNFRSF11B ABTB1 KCNK15 SLC16A4 PLAU CABCOCO1 ADIPOR2 LGALS3 KDM7A SLC17A8 TIA1 OR4C12 REV3L SLC1A4 SQSTM1 CLDN12 ARRDC3 OSBPL2 DEFB127 TMEM115 SLC16A6 FAXC USP3 JDP2 ZNF592 PIP4K2B CD320 TCEAL2 METTL2B NUDT13 MRPL10 SLC10A7 TOMM40 LTO1 VXN SI PPARD PALM3 CDC42SE2 BAALC EBF1 ZIC1 EPC2 FBXO33 CCDC126 INPP5D INTS13 NPIPA5 FARP2 NDUFAF4 ABL1 CALML6 NEDD4L RUFY2 SPIN1 PDE12 NEDD4 CEP112 SIPA1L2 QPCTL ZNF462 ARHGAP32 ROM1 GCLM LRRC37A KRTAP23-1 BSX LRRC58 TLL1 NCR3LG1 APPL1 SPATA20 GPR180 DLGAP1 SKOR1 DYRK1B BMAL1 SLC39A14 RMI2 CHAC1 KITLG TOB2 AKIRIN1 XKR4 CEP72 TAPT1 PRKAR1B PCGF3 PYCARD ANTXR1 KYAT1 CYB5D2 EGFR TEAD1 PROS1 SLC16A7 ZMIZ2 WDR72 RGS17 MIER2 CCND1 CDC37L1 PAGE2 DENND4A AGR2 CRHR2 ZEB2 SH3PXD2B ABTB2 TGIF1 GTF2A1 TNC KIRREL3 NONO FGL2 ULBP3 EML4 TUBE1 FNDC1 HEBP2 SPAG11B CERS3 NYX KIR2DL4 CTBP1 SHH KSR1 CCDC34 NBPF14 MFGE8 SSBP2 PVALB SLC35G1 M6PR ASB14 SIAH2 LIFR CARD18 CSN2 FN3K NPIPA8 ARFGAP3 CUL4B SOX8 IREB2 NACC1 ADGRA2 OTULINL HCFC1 UBE2S SPOUT1 MSI2 PSD DNAH6 TMEM97 KLHDC9 SAMD1 SLC25A20 METTL9 ALDH18A1 GPR85 TRAF3 HMCN1 WFS1 ROCK1 SNX17 CDC25A VPS35 SETBP1 LNPEP AGO2 MEF2A PDE7A C1QTNF6 FMNL2 PM20D2 MAGED1 EFNA5 DIPK2A KREMEN1 GUCY1B1 YARS1 PUS7L GOLT1A COL9A1 ERICH4 DLST FST SELENOP SLC7A1 ARMS2 SLC29A2 CNN3 HMMR SYT3 ABCB4 FBXO8 SMG7 OR5M1 MRPS18B TOM1L2 KLF5 ADAMTSL1 CPT2 MMD CEP97 CD47 ST6GALNAC3 PGF SEL1L3 TRIM49 HP DYNLL2 BRMS1L PIK3R3 SLC35E2B EML1 HRH1 ANKMY1 TRABD2A SAR1A FAM133A KRT79 RNF123 ABLIM1 NHERF2 NCKAP1 PCGF2 CCDC18 PTX3 SENP1 TSKU SENP5 MED31 ADAMTS13 DEFB118 NUDCD1 ITPK1 SLF2 GCFC2 CDK2AP1 PYGO2 FIBIN ARSL ZNF609 HBS1L ITGA3 SCG5 KIAA0930 NNAT ZNF276 POFUT2 DPP4 MTCH1 YPEL3 ZFP42 F3 PTDSS1 GOLGB1 MAPK13 UXS1 PIWIL1 METTL14 MOB3A TTC9C FBLN2 OR6B1 COMP ARL5A C2CD2 ADAMTS15 CENPI HACE1 OSBP2 SDF2L1 SMYD3 IHO1 MMP19 NOC3L FGF5 NID2 SLBP DKK2 IMP4 RALGAPA1 LSS FAM228B MYBL1 PTPRF SESN3 SMARCD1 HOXA7 FOXK1 AFAP1L1 ELL2 WDR76 ANAPC16 ARL6IP6 RASD2 MBOAT1 CDK11B ARPC4 ZNF414 FUBP3 MAK EFCAB13 ACTA2 LYVE1 FCRL2 KIF6 SLCO2B1 CYB5R3 FBXO32 ST3GAL1 DNLZ RGS4 ZNF512B ARID5B NCAPD2 ITPRIP HMGB2 PAFAH1B2 UBQLNL HPCAL4 RASA1 ZC3H7B H3C13 LMBRD1 MOCOS KCNK7 CYTH1 STIL HRG FHL1 GPX2 TSR3 MBIP PAQR5 GNAI1 LONRF1 SP7 TSPAN31 CDK5RAP3 PRLR GRPR PITPNA FAM216A UBE2J2 MED15 THAP11 CBX4 ZDHHC21 SLMAP NREP NFATC2 SPEG WDR97 PSMB6 DOK6 ARHGAP10 CNRIP1 CCDC28B NBPF26 STARD13 MYPN PPT1 HCN1 SPRY4 SERINC2 PPP6R1 CHMP6 LMLN CCDC146 KNL1 ZBTB2 TBC1D9B MYL9 PTGIR FLNA E2F4 WASHC3 THOC7 PTCHD4 LEMD2 GOLGA7 TESK2 FAM217A ALKBH2 CDC25C EML6 CEP43 STX17 CHRNB3 PDCD10 BCL2L13 EPRS1 THEM4 CPE SLC38A1 KMT5A MYL11 APOD GNA13 WDR88 BTBD19 STARD5 PCDH1 GOT1 TTC1 APEX1 ZNF615 SLC25A22 TTC21B NPBWR1 MB21D2 ATP13A3 USP22 MPO CAPN5 ASCC1 F11 ITGA11 SRRM2 ZNF197 OTUD7B TFDP1 POGZ RANGAP1 CATSPER2 SNX9 PLPPR5 NIF3L1 TMEM267 ZNF780B SNAP29 NEFH ACVR1 FGG RNF2 FEN1 MLXIPL SLC7A6 MRAS C15orf40 BMPR1A ZFPL1 AHCYL1 RASSF7 UBE2R2 AADAT PRRC2B SLC35A4 GSTK1 NEFM ID2 C1orf21 KIAA0319L TACC3 ICAM2 POLR3D EMSY IL12A NDUFC1 NDRG4 ZCCHC7 ZNF484 BMERB1 NABP1 CABYR CLASP2 SCYL2 TICRR MLF1 OR2A12 CCBE1 NCCRP1 GAB1 MAP4 NMUR2 PHLDA2 SLC30A6 GEMIN5 PREP ARSJ SPRYD4 VEGFA AKAP12 VCPIP1 ATP6V1A HS6ST1 CRABP2 TRIM49C DUS4L SUCLG1 RRM2B CACFD1 B3GALT1 RPL39L SATL1 OBP2B FPR1 ITPR3 ADGRA3 SETD1A MGME1 EMG1 IGFBP7 ATXN7L3B FURIN PRAME CAMKK2 TMEM243 STMN2 IGF2BP3 UBR3 NRP2 TMEM41B ZNF883 ANGPTL8 SPTSSA COL12A1 MYEOV SNX19 CH25H SLC29A3 GRINA BPIFA3 ANKMY2 PRR5 OTUD1 CPD CRLS1 TMEM260 BROX FAM135B HAGHL RGL2 MLST8 ZNF275 FRG2C PRORP DCBLD2 ASB1 KCNQ5 OXSR1 EPYC POLE DNHD1 TANGO2 TMPRSS11F PARM1 PARP1 EIF4E TRIM59 CAMK1D PRDM6 PYROXD1 CARMIL1 NT5DC1 E2F1 FICD OR8B12 WDCP PCM1 VWA5A ST3GAL4 FYRD1 HSPE1-MOB4 HMGB1 ZMYND15 LRRC8C GRN HIF1AN CLHC1 DMRT1 BCR ZNFX1 SLC10A4 RAB23 NCAPG PSMG3 COPS3 ARHGEF11 SYNE2 RUBCNL VAMP3 MMP14 ARID5A RTP5 BRIP1 SIRAL2 MPZL1 TRIM2 GAR1 OR8H1 CYBC1 AQP1 DEDD PAPLN ISOC1 NAT2 SUMO2 ALKBH4 MIEN1 OLFML2B BDKRB1 IL7 MMP16 SS18 KCNK13 GEMIN2 ABL2 ZSCAN10 TMEM190 OSR2 ROGDI SLC2A10 GREB1L EZH1 NOLC1 ITGBL1 SLC6A9 ZBTB41 ERCC5 C6orf52 CDH12 SCRN3 PTPN14 STX3 PIGX ANKRD62 FAM53B DIABLO DENND2B NAA15 ELF1 ACTR5 EDNRB MEOX1 SEC31A TMEM167A CD14 CACHD1 BABAM1 SLC6A6 ZNF765 IGFBP5 SEC14L6 BCL2L1 FAM229A PRDM13 STAB1 DACT1 WARS1 GEMIN7 SCRN1 RCBTB2 AP4S1 ISCU HIF1A FAM107B SRPRA OR6X1 TPST1 SLC43A3 TGFBR3 HSD17B12 HYOU1 CAB39L CPED1 HECW2 JUND ZNF300 GKN2 NUP85 NFAT5 CLSTN1 CDK16 EIF2D SGCG ZNF658 ST8SIA2 CRISP2 EEIG1 GREM1 GPR78 TCP11L2 OR4N4 PRKG1 AHR SLC25A32 ALKBH6 NHLH1 SHISAL1 RAPGEF2 AFG2A HOXA5 COX7A2L VSIG1 OPHN1 POLD4 FDFT1 MAN1B1 RNF130 PRG4 MYO1E TEDC2 COL5A2 EDC3 NEMP1 CHAF1B TMEM254 GON7 TMEM69 YOD1 USE1 SDC2 CATSPERE MIIP ZNF25 TNIK TCIM GLI3 ANKS3 ASIC2 LAMTOR1 EMILIN3 ADAMTS2 OR2L2 RXYLT1 TIMM10B SVIL CRMP1 GASK1B GPR152 RERG POLDIP2 ZBTB12 MYH8 BLM PPL CAPS2 CTDSP1 LDLRAD3 RTN4 DBNDD1 PROSER3 RBBP4 IQSEC2 TIPE1 ST6GALNAC4 NDUFS3 MMS22L PRPF40B CEP55 TMEM45A YIPF2 LRP11 PROCA1 TACR3 RNF5 GAREM1 HELLS KCNN1 AGT NSA2 TMT1B AK4 HOMEZ TMEM165 MAP2K1 DNAJB4 C1D MAGEB3 MIA2 ZNF229 NFIX PTPRK SMPDL3A RUFY1 IRF2BPL ZNF776 SRBD1 XCL1 RELL1 HMG20A NDUFA3 DCLK1 MMADHC HSPG2 CLEC2D CBS ZC3H14 C4orf46 PADI4 DPP3 CADM1 TRNAU1AP MDGA1 TOLLIP TNPO2 SNPH NUP155 MRPL27 DNAJC6 MSRB2 PJA1 CA8 SIK3 SHMT2 NRN1 FAM193B TMEM54 PIP4K2A KLKB1 CYP26A1 TSHZ1 CABLES1 SGCD ZDHHC15 METTL4 RNF217 TCEA3 ALDH1L2 SLC33A2 ACSM6 POU1F1 COBL MAMDC2 COL26A1 CALB2 IFNL2 AP1M1 FHOD3 ADRA1D TCP10L ING4 STK38 CHST9 CHST6 PPIE CDH18 ZNF513 XPR1 MCM2 HSPA13 NCOR2 LDHAL6B SULF1 SEMA3A PEX19 TANC2 VGLL3 SLC1A1 LRRC37A3 PGR TTLL1 RCC2 WDR87 TP53I11 B4GALT1 PLPPR2 DNASE2 ELOVL6 LCAT RNF38 CKS1B UBE2J1 COX18 CD99 INPP5A KDM5C NME4 DDX39A CSTF1 NCK2 SRD5A3 NUDT19 SLC45A3 RHEBL1 THEM6 PSMG2 CRTC1 PLEKHH2 LCOR IRAK1BP1 SEMA5A TRNT1 JMY SIX4 DOCK4 FYCO1 STXBP4 PPP2R3C ZNF569 TFAP2E OR6C1 SIPA1L3 PPP2R1A TMEM169 AKR1E2 GREM2 OR2T34 C2CD5 SYCE2 PAM PODN EDNRA MKLN1 PTBP3 HAGH FAM53C CTXN2 DNAL1 NAPA PGBD5 ROBO2 ABHD16A DNAI4 CCHCR1 TGFBR2 SCAF11 ZNF624 RRAS2 APAF1 SPHKAP LIMK1 PLPP3 KCNS3 BCAT1 ITPA HECTD3 SDHD EZH2 AP5S1 ELMO3 TUBA4B SPATA18 DCLRE1A ACER3 VSIG4 GLOD5 ZKSCAN7 ACOT13 BUB1 DRAM1 EPB41 GPBP1L1 POLD2 KRTAP4-4 GUCY1A1 MFAP3L TOP1MT SNAPC1 IKZF5 PPP2R3A STOX2 PRKACB NDUFB4 GMFG TMEM250 C5orf15 BCL2L10 UQCR11 QTRT1 IL1RAP MKX RALGPS2 HMGN5 OPA1 KALRN DERL2 ZDBF2 SLC16A2 TMEM229B AADACL2 PSMG4 MTMR11 DERL1 AFG2B ZC3HAV1L AFF3 AGPAT5 ASB7 WSCD1 CREBRF TRUB1 PABIR2 GAS6 RNF113A DNAJC16 VPS26B ARPC1B KDM4C FAM222A THBS2 ZNF780A XRCC5 POGK VPS11 CREB3L1 ZNF200 CA13 TNK1 HDHD5 OGN PTGDS DPH5 LRRN4 NOP9 ZNF573 PPA2 IFIT5 SUPT5H CTNS SCAPER CETN3 GOLGA4 SNRNP25 MEX3B PPTC7 SETD7 REX1BD TIMP3 CSNK1D TCF24 CTH TSGA10 CS R3HCC1L HOXD8 CMTM8 ZNF875 CHD7 DDX21 PDCL2 GSTP1 CRYGS PTPN22 LUM NOL6 LIMS2 MTG1 TRIM7 TMEM184C RIT2 MOSMO TGFB1I1 TMEM132E PATZ1 CCP110 ATP6V0C GINS1 CLDN15 ABHD17B CSN3 ASS1 RAD54L GAS7 NCEH1 CCDC15 CDKN2C PPP2R1B PPIC TSPAN17 ZNF407 FBXO48 CDK6 STRN4 ZDHHC4 CARM1 LRRIQ4 NUP88 LPGAT1 CCNK GPN2 LACTB2 C20orf202 METTL17 CFAP20 PPP1R15B AGPAT2 ARHGAP11B TM2D1 OR2T4 NBPF10 CEP128 PPP1R18 HHAT EPS15 CARHSP1 CLDN24 WDR1 ORC6 PSMD11 EEF1A2 NCKAP1L AGBL5 UTY ECPAS VASP EVL RPS6KA5 DPY19L3 GSTA4 ANO10 NR1I2 CMKLR2 E2F8 CCNB1 CTAGE6 GTPBP6 PGCKA1 RABEPK C6orf136 NRIP2 GNPNAT1 SMLR1 C1QTNF2 GABRA5 MSMO1 OTUD6B GPX3 NBPF8 NEGR1 GABBR2 ZNF852 PNO1 NCOA1 SLC22A5 ALDH7A1 CUTA ANK2 RIPOR1 CDC42 ROR1 UBR7 GPD2 BEND6 CDCA7 USP11 GPR19 CYP3A5 ARPC4-TTLL3 CLEC18A ECEL1 SLC30A7 WNT3A PAPPA IPO9 TMEM217 CDC23 MCCC2 CIMIP1 RASAL1 NAP1L2 PIAS1 TRIM33 DPY19L2 PRKAR2A INIP DSN1 PPP6R2 SURF1 PRRG4 DPYD TYW1 VPS13C SERINC5 FZD4 F7 STIP1 UPP1 PHGDH STK3 ARMC1 CSNK1E TYW2 TMEM25 PRIM2 SLX4 REG3A SMC6 BNC2 RASSF2 LARGE1 DDX52 SWT1 HSPH1 KRTAP19-5 NECTIN2 TXNDC5 PMM2 CDS2 SBDS NT5DC3 THRB ZZEF1 ZNF496 AMMECR1L ENTHD1 DNMT1 EDIL3 IL1R1 FNDC3B OR6C76 TMTC4 GMEB2 RNF146 ID1 LRP8 OBSCN ZSCAN5A CMTM7 LRRC59 LMO4 CARD16 OR13C8 SAP30 DMD ERI1 TNFAIP2 ABCA6 ABITRAM MTHFR SF3B6 SMAD1 POLG SLIT3 FAM53A GID4 IFT56 ZNF358 ADAMTSL5 MYH14 ISLR RGS2 ZNF691 GSPT1 CFAP91 NUP160 CDCA2 PALLD DCTN4 TBC1D13 SNX5 ENC1 C3orf80 ACO1 TMEM238 ABCC5 MFAP5 GP6 PRAC1 LOXL1 SPOCK1 IL7R CCDC136 BBS9 ZSWIM6 TMED9 LRRC7 TPBG NEMP2 RMI1 FLVCR2 DDIT4 ATG3 DHX9 NCOA6 MLPH RRP12 ESYT3 TCTN1

Column: ADVS-12-2416784-s006.xlsx-circGLIS3_core_targets-Table_S4_List_of_differentially_expressed_genes_and_related_signaling_pathways_in_human_fibroblasts_with_abnormal_circGLIS3_expression
Genes (675): PPP2R3C GREM1 MN1 AAR2 ORC6 MBOAT1 KRTAP9-7 TMEM167B KCNS3 CLHC1 NRG1 CDK2 PIGA SMPDL3A C11orf24 CMTM7 LHFPL5 TMED9 CTH DPYD OTUD1 DUS4L PIK3R3 MRPS10 FBXO48 CEP43 NHERF2 IMP4 OSBP2 ADAMTS6 AJUBA MTMR6 TPD52L1 OGA MYBL1 SGCD CABLES1 TP53I11 ITGA3 CSNK1E RABEPK OTUD7B MMD GEMIN7 COL5A2 SPRY4 OR5B21 UPP1 USP3 SEMA3D MNT MOB3A TRIM6 ARHGEF1 GYS1 CDC25A PHF12 PRORP SRBD1 CYBC1 FLNA PPP6R1 BCL2L1 PHACTR1 CTXN2 DEFB109B MIOS FAM217A MKNK2 KIF6 OTUD6B ASB7 FADS2 EEFSEC NDUFAF4 ESYT3 YOD1 LRRC8C PSMG4 PTEN ACSF3 PRICKLE3 CBX4 VPS13C DRAM1 SNAPC1 KRT34 HSPE1-MOB4 METTL23 HDHD5 RNF130 PRKAG2 MED15 LPGAT1 HDAC9 ARID5B NTN4 DNAL1 WDR76 DCBLD2 ERI1 FAM133B PSAT1 ITGA11 SNUPN LRRTM3 MMP16 CTNS ARHGAP11B CDK7 TMEM243 PGCKA1 GRWD1 SSTR1 AFG2B STMN2 ENTPD7 PRKAA2 RASAL1 COL8A1 DNAAF10 TPRA1 SLC38A1 HERPUD1 FAM53C INTS13 NUDCD1 FECH TGFB1I1 PATZ1 GOT1 HECTD3 H1-2 THSD4 PTGDS GPX3 TMEM41B ZKSCAN7 SCD GRAMD2B SLC7A5 AP1M1 OR10S1 PCK2 STIL CBS PLXDC2 ARMCX1 COPS7B NHLH1 IGFBP5 SLC35A5 WDCP SOD2 RUFY1 ST6GALNAC4 ARHGEF39 SPAG16 BDKRB1 NUP155 AFG2A CHN1 GEMIN5 FUBP3 ZCCHC7 HNRNPF EMG1 RGS2 TRNT1 ZFPL1 ZNF513 LRIG3 E2F1 TMEM132E ARID4A RDM1 PSMC3IP CCDC18 TTLL4 COG1 KCNN1 RAB31 ATF4 ZNF143 CYTH1 WDR6 MOSPD1 TXNDC5 ABTB2 PABPN1 NEFM TIMM50 AHR GMPR2 TMEM154 KCNJ15 GMNN ARRDC3 OR8B12 CDS1 MRPL37 MYEOV ROR1 DAB2 AARS1 RNF123 GCNT1 TOP1MT FICD OR8H1 PYCARD TACC3 KLHDC9 RGMB DUSP3 JARID2 MSI2 ARID5A FGL2 BTBD8 USP28 ARL6IP6 CCIN TSEN2 NOL6 DPH5 MLXIP TUBE1 MRPS12 ZMIZ2 LYNX1 NCEH1 LMNB1 F11 MMP19 TPST1 TMEM185B MAPK3 TMEM97 ADAMTS13 PRAMEF8 ABITRAM VANGL1 EBF1 NUDT19 ATAD2 STARD5 PGRMC1 TNFAIP6 TRAF3IP2 CCBE1 ST3GAL4 PSMG2 KIF15 ZNF521 SLC1A4 HELLS ACO1 ASNS NNMT ENC1 F3 ARMC2 NIBAN1 IARS1 RASA2 CKAP2 DNAJC16 RNF146 HMGA1 CRYBB1 CEP97 SPG21 NDUFC1 GNAI1 CEP128 ZNF852 ABHD17B RAB2B DDX21 LRRC1 KIAA0319L TIMP3 C5orf15 CDIN1 FLVCR2 GREM2 BMERB1 AP5S1 CERS6 COL14A1 RHOD TNIK CARS2 EIF2D APEX1 TRAPPC4 COL5A1 ZNF197 RASL11A TMEM217 SLC16A4 MOCOS SDF2L1 WFS1 DHX9 SASH1 BCAR1 PPIE ZBTB47 BNC1 ALG14 IGF2BP3 GPN3 ABCB4 MLST8 SPOUT1 DALRD3 DNAH6 STX3 RPS6KA1 NID2 SLC43A3 NADSYN1 RFTN2 LRRC57 MANF ANKRD13A IL12A ZSWIM6 ANKMY1 SUDS3 MEX3B ZNF562 SEC16A RNF113A SELPLG IRAK1BP1 SQSTM1 ELL2 FRMD4A CACNA1C CACNA1A IL1RAP BRMS1L ZNFX1 LGALS9B PTRH2 RASGEF1B LMBRD1 CH25H SNAI1 CCDC146 COL12A1 SLC39A14 CNN3 NCAM1 MIER2 RNF5 NUDCD3 ABCA6 TRAF6 FERD3L NLGN1 CMPK1 RBBP4 HAX1 UBR3 NCAPG CSTA CTAGE6 GSN TCTN1 HEY1 FAM216A ETAA1 FBXL5 TNFRSF10D TNFAIP2 CDC6 PDE3B GNB4 TMEM192 SERINC2 ANXA3 JMY ADM ROCK1 ERRFI1 LMO4 EPC2 NEDD4L TBC1D2 SHMT2 PAPLN FEN1 NFIX PSTPIP2 MMS22L TOPBP1 SZRD1 ABHD5 MBIP IL20RB RNF41 NECAP1 SSBP2 KSR1 GRIN2A RPUSD1 RGS4 POGK TP53INP1 DDHD1 POLG SIAH2 SLC6A9 ZSCAN5A NYX DERL1 CRLF1 KNL1 PTGFR EFNA4 SLC44A2 SLC9A9 CSN2 CTPS1 PLCE1 DRC9 ANKRD30A HHAT DDX39A FAM107B GRIA3 CALM3 CCND3 INHBA PDE1C SNX5 CCDC34 PHGDH LRIG1 GMEB2 CLYBL FKBP4 NBL1 KYAT1 BBOF1 HMGB1 KLHL15 EIF4E C6orf136 VLDLR PRLR GEMIN2 KRTAP4-2 SULF2 PLEKHA2 CHAC1 FHL1 BLOC1S2 ZNF624 RDX SLC25A22 PIAS4 FBXO8 TMTC4 MAN2C1 KREMEN1 DDIT4 MRPL10 NOX4 ACKR3 FAM110C RALGPS2 KRTAP2-3 SH3TC2 NUP88 RXYLT1 TM4SF1 EPRS1 FAM228B AQP1 MFSD6 INPP5A DACT1 ECPAS BAD AMIGO2 NT5DC3 C4orf46 RRBP1 TMEM69 ZNF615 TNFRSF11B DGKD MARK2 BPNT1 SPON1 TLL1 PIGX KIF18B COCH DTL NREP CEP76 PHACTR4 STC2 PPFIBP2 MMADHC CSTF1 SLF2 GTF2A1 PRG4 IRX3 FBXO32 HOMEZ ICAM2 ZMAT3 TMEM267 COMP PDSS1 FOXJ3 SEMA3A HYOU1 MYO1E ID1 SENP5 SMCR8 MYPN PALLD PLIN2 TGFBRAP1 POLD2 STAM JAM3 CPT2 COPS3 SCG5 NEMP1 SLC38A5 TMEM167A PML FASTKD1 ICA1L SLBP FZD7 ZNF367 FAM20B SLC30A7 ZBTB24 SAG CMC1 SHISAL1 CALB2 CCDC90B ITPRIP FZD4 SLC22A10 IFT20 RAPGEF2 KLHL23 ALDH1L2 IKZF5 PLXNC1 PAQR5 DCAF7 GHR KCNK15 YARS1 ADIPOR2 TMEM54 EDIL3 SDC2 DERL2 CTHRC1 POGZ SMAD1 DSN1 FST LRRC7 AFAP1L1 NABP1 GCLM NLN MKX CARMIL1 MTF2 RAB10 BZW1 EVC2 SELENOI FHOD3 FAM111B C1D HMGB2 MAT2A AKIRIN1 BRAP PPP1R10 IL7 ERMAP FYCO1 MCCC2 DENND2B POLD4 GAS7 TBPL1 FAM20C OSR2 TSHZ2 BLOC1S6 LACTB2 OLFML2B SLC6A8 OTULINL SEMA5A ZNF200 ZC3H14 TNRC6B RMDN1 CDK6 MGME1 PIAS1 CALML6 VPS11 GPR180 UTP25 BAALC NDUFA10 MAGED1 ETFBKMT PROS1 TPBG PLEKHH2 DYNLT3 ARRDC4 FLAD1 BRIX1 UBXN2A PAG1 MLPH NOLC1 NEK7 SIAH1 RHEBL1 PLPP3 CCDC97 LNPEP TCF4 RPA2 HMGCS1 PPP2R1B RRM2B ITGBL1 STK35 CENPO CCNL1 PTX3 STARD13 MAN1B1 MLF1 CLDN12 RSL24D1 DKK1 ID2 ABCC9 NFATC2 INIP HMCN1 TAF12 MMP27 ZDHHC20 RUMY2
